Source: Rummagene, which extracts columns of genes from supplementary tables. Genes are given as human symbols even where the study used another organism, and not in the table's order.

Genes (356): NT5C2, PRPS2, PIK3R1, ELF1, GNB1, H3C2, TAL1, STAT6, PIK3CG, AFF4, ROS1, MLLT1, NR3C2, FMR1, CHD4, PBX1, CCND2, IGH, NONO, MYB, KLF4, ERBB2, HOXD13, PMS2, KDR, PAX5, FPGS, CXXC5, GLI1, TPM3, PPM1D, UBTF, PTEN, FOXO1, NUTM2B, FUBP1, GATA3, ATF7IP, CHD7, ZBTB7A, CD22, PTPN11, VHL, HLF, BCL11B, ID3, JAK1, NUTM2A, NF1, CTCF, IDH2, ARID2, SMARCA4, BCL6, LEF1, MAPK1, MUTYH, RAG2, FLT3, FBXW7, TLX1, PLAG1, BCL2, DHX15, BEND2, SIX1, QKI, RUNX1, NKX2-1, NOTCH2, LYL1, PIK3CD, BCOR, FGFR4, TAL2, IKZF3, AKT2, PHF6, ZFP36L2, INO80, PDGFRB, HDAC7, SEPTIN2, ERBB4, FGFR1, IL7R, KDM6A, ALK, BCR, RPL22, IKZF1, MGA, NTRK1, DMBT1, MN1, HRAS, FLI1, TERT, USP2, KBTBD4, RELA, MS4A1, RAF1, H3-3A, SMC3, CRLF2, USP9X, SSBP2, CREBBP, TSC2, SEPTIN9, GSE1, ATRX, ITPKB, CSF3R, IDH1, TBR1, SHANK2, NTRK2, MSH2, KMT2B, MET, XPO1, PIK3CB, APC, SMARCB1, BCL9, MPL, SHH, AFDN, P2RY8, GNA13, TCF3, WAC, SUFU, CCND1, FUS, SAMD9, KIAA1549, DAXX, CBFB, RAD21, TFAP4, ZFTA, RAC1, IRF4, MLLT10, SH2B3, NSD1, KRAS, NRAS, XBP1, ARID1A, SIX2, SDHB, DEK, POLD1, NCOR1, EED, TAF15, BTG1, MEN1, HNRNPUL1, CDKN2B, CTNNB1, GNA11, HOXA10, RPL10, KMT2C, PDGFRA, EZHIP, RAD50, GNAS, ACTB, KMT2E, ZNF384, MYC, SEPTIN5, NSD2, RAG1, GLIS2, CDKN2A, SETD2, IL3RA, MAP2K1, MEF2D, EBF1, CDK4, TRAF7, TNFAIP3, STAT5B, PRKAR1A, MYBL1, DAZAP1, RPL5, MLF1, KMT2A, PAX6, SAMD9L, RPL11, SF3B1, PAX7, SMO, TCF7, BAP1, ELL, CDC73, NTRK3, CBFA2T3, MITF, ZIC1, ZMYM4, DGCR8, PICALM, STAG2, CDH1, TP53, STK11, SMARCA2, EP300, RHOA, MAX, ERG, OTX2, CBL, GATA1, ZC3HAV1, TSC1, RB1, ATM, AKT1, NF2, PTPRD, CDK6, DDX3X, TCF4, DNMT3A, CEBPA, TBL1XR1, SEPTIN6, LDB1, ABL2, SMC1A, KDM5A, CDKN1C, PTPN2, CUX1, NOTCH1, PIK3R2, GLI2, CSF1R, ASXL1, FGFR3, ZEB2, RBM15, SETBP1, JAK2, JAK3, POLE, SOS1, BRPF1, AMER1, BRAF, FGFR2, IKZF2, PIK3CA, ETV6, MTOR, CHEK1, MDM4, CD200, MYCN, ASXL2, AKT3, TET2, STAG1, CCND3, LMO2, MDM2, CIC, ARID1B, PDS5B, RCSD1, CHEK2, RET, H3-3B, NPM1, PRPS1, PTCH1, NUP214, DROSHA, TLX3, CD33, MYOD1, MLLT3, MSH6, PIK3C2G, BCORL1, NUP98, GNAQ, U2AF1, LMO1, PHIP, ERBB3, MAP2K2, GATA2, HNF1A, CNOT3, MAP3K4, SDHA, WT1, DICER1, PAX3, CDKN1B, SMAD4, KMT2D, EZH2, RIT1, KIT, PALB2, MAP2K4, MAP3K14, PHF23, MAP3K8, NR3C1, FOXR2, NUTM1, YAP1, UBA2, MED12, BAZ1A, ACIN1, DNM2, U2AF2, NIPBL, ABL1, H3C1, TACC1, DUX4, SUZ12, RUNX1T1, USP7, EGFR, CDKN2C, ZMYM3, BRCA2, MLH1, H3C3, MYH11, CD19, FBXO11, EWSR1, ACVR1, AFF1, BRCA1, EPOR
Column: ccr-24-1063_supplementary_tables_1_suppts1.xlsx-S1_-_5009_genomic_regions-Unnamed_4; ccr-24-1063_supplementary_tables_1_suppts1.xlsx-S1_-_5009_genomic_regions-Unnamed_5

Genes (12): CBL, NRAS, FLT3, KMT2D, TP53, STAG2, ASXL1, H3-3A, NSD2, NT5C2, PDGFRA, WT1
Column: ccr-24-1063_supplementary_tables_1_suppts1.xlsx-S3_-_26_markers_for_dilution-Unnamed_5

Genes (70): KIT, KMT2D, CTNNB1, EP300, SDHA, RAD21, GATA1, BRAF, KDM6A, ZMYM3, H3-3A, KRAS, CTDNEP1, PAX5, CDH11, ATM, TOP1, SMC3, SCN9A, NRAS, CEBPA, ALK, ETV6, BRCA2, APC, SMARCA4, STK11, STAG2, ERCC8, MAP3K4, NPM1, IDH1, SUFU, JAK1, TGFBR2, PIK3CA, BUB1B, FBXW7, PTCH1, ASXL2, PBRM1, CDKN2A, TCF12, BCOR, WT1, RRAS2, NOTCH1, DHX15, ATRX, ARID1A, DDX3X, FGFR2, RB1, PTEN, CREBBP, SMO, PTCH2, MYCN, PTPN11, NSD2, NF1, ZBTB7A, CTCF, SETD2, POLE, U2AF1, DNM2, TP53, EZH2, FLT3
Column: ccr-24-1063_supplementary_tables_1_suppts1.xlsx-S4C-Diagnostic_yield_SNVInDel-Unnamed_16

Genes (18): PAX3, GLIS2, MYH11, ALK, PAX5, CRLF2, ERG, EWSR1, KIAA1549, KMT2A, ZFTA, RBM15, ABL2, RUNX1, TAL1, PAX7, CIC, ETV6
Column: ccr-24-1063_supplementary_tables_1_suppts1.xlsx-S4D_-_Diagnostic_yield_SV-Unnamed_10

Genes (17): FOXO1, TP53, EWSR1, KMT2A, CBFA2T3, CREBBP, BCR, CBFB, ATRX, BRAF, MET, NUTM1, STIL, FLI1, NUP214, P2RY8, NTRK3
Column: ccr-24-1063_supplementary_tables_1_suppts1.xlsx-S4D_-_Diagnostic_yield_SV-Unnamed_12

Genes (32): PMS2, BCOR, KIT, GLI1, AMER1, MYCN, PPM1D, SMARCB1, PAX5, PDGFRA, TP53, FGFR3, CDKN2A, RB1, PTEN, SMAD2, KDM6A, GLI2, NF1, FBXW7, CTNNBIP1, OTX2, CREBBP, EBF1, CCND2, ETV6, USP9X, IKZF1, CBL, MYC, SUFU, TCF12
Column: ccr-24-1063_supplementary_tables_1_suppts1.xlsx-S4E_-_Diagnostic_yield_CNV-Unnamed_7

Genes (6): NOTCH1, BRAF, NRAS, FLT3, BCOR, EGFR
Column: ccr-24-1063_supplementary_tables_1_suppts1.xlsx-S4G_-_Diagnostic_yield_ITD-Unnamed_7

Genes (823): RAG1, ABL2, IRF8, TAF15, NCSTN, FGF19, IDH2, MAP3K1, CHEK2, BCL6, GNA13, MYCL, NPM1, MAX, DNMT1, GNA12, MET, KBTBD4, JAK2, IRF1, AMER1, RAC1, MIB1, H3C6, FOXO1, ZC3HAV1, SMAD4, H3-4, IRF2, MAP2K2, ETV5, SRSF2, EPHA5, YAP1, SYK, BARD1, NTRK3, MECOM, SMARCA2, FGF10, TAF1, MEN1, ALK, ERCC4, WHR1, PTPRD, CD200, MLLT1, TSHR, CDK4, STK40, SNCAIP, BMPR1A, MAGED1, SETD2, NR4A3, SMC1A, EGFR, SH2B3, SMYD3, MYO18A, CTNNB1, STK11, MERTK, TCF4, IFNGR1, NUP214, TP53, RANBP17, FGFR2, PRPS2, HLA-A, PTEN, ITPKB, SOCS2, PDGFB, TCF3, MGA, DUSP4, CAMTA1, RAG2, APC, GRIN2A, PTPN6, YY1AP1, H2BC12, H3C14, HNRNPUL1, BIRC3, BCL2L2, CDK12, MAPKAP1, EZR, POT1, H3C12, MYBL1, H3C10, DROSHA, TBL1XR1, CALR, TLX1, CD19, LATS1, MAP3K13, SMARCA1, SAMD9L, ARID1A, RAD51B, DDR2, INPP4B, STAT5A, CD70, PTPRS, PLAG1, ELP2, PARP3, MAMLD1, FOXP1, EMSY, ABRAXAS1, ELOC, KDM6A, TYRO3, TRG, REL, ASXL2, FBXO11, RECQL4, PASK, SHANK2, RET, GTSE1, SESN1, TAP2, USP2, H2BC11, ERCC2, PREX2, FASLG, BCORL1, NUF2, TRAF2, JARID2, USP7, RELA, GRM3, CDKN1A, DNAJB1, PARP1, EP300, RELN, H2BC17, SH2D1A, BRIP1, SF3B1, NUP93, PHOX2B, TENT5C, FOXL2, MS4A1, FMR1, POLE, MLF1, PHF23, DUX4, BABAM1, BCL2L11, SMARCD1, CDKN1B, CTNNA1, FLT3, PSMB5, FGF23, CDKN2C, ZNF24, H1-2, RUNX1, TPMT, ID3, EIF4A2, RAD51D, FHIT, IGF1, SEPTIN5, GATA3, TFAP4, TCF7, LMO1, DIS3, ELL, ZNF703, CD79B, IL7R, ARFRP1, UBTF, SOX9, PTPN2, USP9X, ZRSR2, LATS2, XRCC2, SRC, CD274, SPOP, PAX5, RPS6KA4, TNFRSF17, NUTM2A, CDC25C, BTG2, RPL5, LDB1, FGFR4, ERRFI1, LTK, KRAS, CYLD, PRKDC, CDKN1C, IDH1, WAC, RAC2, ETNK1, GPS2, GATA6, MAP2K4, PPP2R1A, IKBKE, NKX2-1, DUSP2, NF2, AXL, PAX6, DDR1, FGF3, SMC3, KEAP1, PAK5, GLI2, SUFU, SUZ12, MSH2, PAX7, TERT, DDX41, PNRC1, CD33, BCL7A, PIK3CG, ANKRD11, SOS1, NOTCH3, TOP1, NCOR1, KMT2E, MST1R, NRG1, CIITA, BRCA1, MAGOH, MAP2K1, MAP3K4, DICER1, RAF1, HLA-B, PDPK1, H3C1, CCN6, STAG2, CHD7, KMT2C, COP1, RAD51, EBF1, H2AC6, ZMYM4, H3C3, LRP1B, TNFRSF14, H3-3A, SEPTIN2, TNFRSF11A, ATM, SIX2, BCR, PDCD1LG2, FLT4, NTRK1, CD276, PHF6, CDC42, MLLT3, PHIP, FLI1, KDR, NOTCH4, BRCA2, NOTCH2, PRKN, DNMT3B, SF3A1, PIK3R1, FANCL, AXIN1, PRDM14, PICALM, MRE11, MDM4, FOXR2, GATA2, GNB1, PALB2, TMPRSS2, NSD2, HNF1A, PBRM1, ECT2L, FANCI, FUBP1, HSD3B1, PIK3C2B, MYB, MEF2B, U2AF2, ELF1, SHH, KLHL6, ZIC1, RPL10, IL10, LEF1, UBA2, CKS1B, GREM1, RARA, FBXO31, CUL3, TRAF5, MPL, TINF2, ZFP36L2, KMT2D, RRAGC, SOX10, PIM1, NEGR1, ATR, ELF3, TACC1, FGF4, EZH1, TP63, PPARG, SMAD2, TET1, CNOT3, H2BC5, CBFA2T3, CCNE1, PPP4R2, H3-5, PIK3CB, PRDM1, H1-3, SOX17, BTG1, DMBT1, H3C2, DHX15, RIT1, SDHAF2, CBL, MKI67, SF1, ETV6, DAZAP1, KIT, IKZF3, CHD4, PIK3CA, TP53BP1, AGO2, MYH11, PDGFRA, PIK3C2G, RBM10, H3-3B, DNMT3A, HDAC7, ERBB4, CCND2, MSH6, DCUN1D1, SSBP2, MST1, DDX3X, CCR5, PDK1, ABL1, CHD2, LMO2, MED12, PGR, RPTOR, CCNQ, CTLA4, S1PR2, XBP1, FOXA1, TRAF3, IKZF1, RAD54L, NCOA3, NF1, NR3C1, GNAQ, FOXO3, FGFR1, CUX1, H3C7, NFE2L2, RPL11, BBC3, KMT2B, PRKACA, RAD52, IGH, MUTYH, NSD1, CDH1, GATA4, HSP90AA1, MLH1, TSC1, ACVR1, KDM4C, SESN3, ROS1, XIAP, CDK6, FRS2, KMT5A, IRS2, TET2, STAT3, PBX1, BRD4, SMAD3, BTK, TSC2, GNAS, NTHL1, IL3RA, CRKL, CCND3, HGF, EZHIP, EIF4E, NUP98, PLCG2, SETBP1, RAB35, FGF12, SEPTIN9, RHOA, BEND2, PTP4A1, NUTM2B, AKT2, ZMYM3, TAL2, LYL1, CENPA, HRAS, PMS1, ZFTA, ETS1, PLK2, NCOR2, MTAP, ARID1B, CD79A, ZNF384, BCL2, CCT6B, PDGFRB, RASGEF1A, RTEL1, BCL11B, TRAF7, PIK3R3, FLYWCH1, E2F3, ACVR1B, USP6, CD74, KDM2B, ARHGAP26, SDHC, MYD88, SMARCB1, CDC50A, PTPRT, MAP3K7, PCLO, NR3C2, FANCE, IRS1, MAPK1, HOXA10, MAP3K6, USH2A, RCSD1, TSLP, TCL1A, JAK1, TGFBR2, ATRX, SERP2, SHQ1, NKX3-1, PRPF40B, PRKAR1A, TFE3, MYOD1, EWSR1, PRKD1, RYBP, FPGS, ARAF, SPEN, FYN, UPF1, INHA, FGR, IGF2, MLLT10, ERBB2, MDC1, SMARCA4, PAK3, RAD21, PDS5B, ZEB2, GNA11, INSR, ETV1, RBM15, CDK2, CSF1R, CARD11, GLI1, P2RY8, FAF1, CARM1, VTCN1, STAG1, ACTB, KEL, MAP3K8, PPP6C, BAZ1A, SLC34A2, DGCR8, CEBPA, STAT6, FBXW7, ERCC5, RASA1, PPM1D, PDCD11, BRPF1, CRLF1, CDK8, XPO1, BCL2L1, HDAC4, RUNX1T1, SLX4, TAL1, CBFB, EPAS1, H2AC17, U2AF1, CUL4A, IGF1R, VHL, ZFHX3, GABRA6, FGF14, FANCD2, LYN, EIF1AX, RSPO2, STAT4, GID4, IGL, H3C4, PIK3C3, HOXB13, EPHB4, YES1, NFKBIA, SOCS3, NOTCH1, SAMD9, AFF1, IGK, FAT1, TAP1, MAP3K14, ERBB3, DCLK1, TLL2, CCND1, PTCH1, LRRK2, ALOX12B, BCL9, ATF7IP, FAS, RB1, PTPRO, SDHA, NSD3, TMEM127, EED, TNFAIP3, H1-4, PDCD1, ERCC3, ZNF217, PMS2, MYC, EPOR, KLF4, TBR1, H2AC11, RAD51C, MSH3, AFDN, CREBBP, HLF, CAD, NT5C2, NIPBL, CIC, SEPTIN6, TYK2, CD22, DAXX, SMO, CD36, HOXD13, H3C13, FANCF, SIX1, GATA1, RNF43, DUSP9, FANCC, GLIS2, MSI1, NRAS, SOX2, JMJD1C, H2AC16, DEK, ERG, TUSC3, CDKN2A, CRLF2, CDKN2B, AKT1, TCF7L2, CYP17A1, INO80, MCL1, FLT1, AKT3, TBX3, FANCA, AURKA, MEF2C, MKNK1, CYSLTR2, MYCN, CASP8, JUN, MSI2, PARP2, TEK, BRAF, CD58, OTX2, BTLA, CXXC5, CSDE1, MEF2D, SDC4, SPRED1, PRKCI, MTOR, EZH2, EGFL7, EXOSC6, PRKACB, JAK3, FLCN, ADGRA2, NONO, RHEB, ARID2, CPS1, WDR90, PAX3, RAD50, FUS, ASXL1, FGF6, AR, H3C11, SESN2, FGFR3, MDM2, NUTM1, TLX3, SS18, EPHB1, HDAC1, GADD45B, ERF, FANCG, GSK3B, QKI, VEGFA, SGK1, INPPL1, ASMTL, BLM, SDHD, MITF, NCOA2, PIK3CD, RPL22, TPM3, H3C8, CDC73, SOCS1, CHEK1, RPS6KB2, NTRK2, BCOR, INPP5D, PPP2R2A, RXRA, ZBTB7A, EPCAM, BRSK1, ARID5B, TGFBR1, MALT1, POLD1, RRAS2, INHBA, PIK3R2, KNSTRN, BAP1, AURKB, FH, KDM5C, WT1, ETV4, PRSS8, INPP4A, NBN, MAPK3, KAT6A, AFF4, DOT1L, PTPN11, RECQL, ICOSLG, MYH9, STAT5B, DNM2, CSF3R, EPHA3, IRF4, TIPARP, ACIN1, RSPO3, MAF, MN1, NOD1, PMAIP1, KIAA1549, PAK1, GSE1, PC, DTX1, ESR1, PAG1, WWTR1, CXCR4, HDAC9, PRPS1, SHOC2, CTCF, IKZF2, RIPK2, SDHB, PCBP1, MAFB, AXIN2, KMT2A, APH1A, B2M, BCL10, EPHA7, KDM5A, RRAS, RICTOR
Column: ccr-24-1063_supplementary_tables_1_suppts1.xlsx-S7B_-_Panel_gene_comparsions-Unnamed_1

Genes (495): SPOP, STAG2, FGFR3, RSPO3, AFF1, MET, GRIN2A, CDK8, GNA11, WAC, PIM1, NUTM1, NF2, SDHD, WT1, LYL1, TFE3, FLT4, MAML2, CHEK1, AXL, TAL2, FGF4, CDK4, DICER1, MSH2, CHD7, ZMYM3, DDX3X, NFE2L2, MLLT3, TSC2, FOXP1, BCL2, DDR2, SEPTIN5, SF3B1, MCL1, ARAF, SHH, PTCH1, YAP1, MYBL1, FGFR2, PALB2, AURKA, BRCA1, ZEB2, UBA2, MSH6, ACVR1, CD274, RAD21, GSE1, CBFA2T3, PRDM1, MAST1, IL7R, PPARG, DMBT1, BCR, CSF1R, TP53, KMT2C, PICALM, FLT3, USP9X, EPHA5, ETS1, PAX3, DAXX, SMC1A, FLT1, TENT5C, CDKN1B, MAP2K1, MAP2K2, CCNB3, AKT1, NR3C2, PIK3CG, ATR, BRCA2, H3C1, LEF1, FANCA, MSMB, SRC, GNAQ, CHEK2, NSD2, KRAS, NKX2-1, EZHIP, SIX2, ERBB2, TYK2, IDH1, TRAF7, CEBPA, DNMT3A, RPL10, CD33, FOXL2, YWHAE, HNRNPUL1, GNA13, HRAS, NTRK1, SMAD4, MUTYH, BRIP1, PIK3R2, TLX1, SUZ12, ZMYM4, DUX4, XBP1, AFF4, CCND3, KMT2D, DEK, JMJD1C, NT5C2, FUBP1, MPL, CCND1, SF1, PTPN11, MAP3K4, SSBP2, MUSK, CIC, PRKAR1A, CAMTA1, HDAC7, BRD4, JAK1, GLIS2, TSLP, PDS5B, IRS2, PRKCA, MALT1, FOXO1, SS18, RET, TGFBR2, RPL22, TLX3, ATRX, FGFR1, SAMD9, CD200, SDHA, NONO, CARD11, INSR, IGF1R, SMARCA2, PPP2R1A, ABL1, DOT1L, JAZF1, CDK12, MTOR, USH2A, SMAD2, KEAP1, BRPF1, VHL, CDKN2C, PHOX2B, CBL, HNF1A, PRPS1, RBM15, AKT2, ZNF384, HOXA10, KDR, FLCN, PIK3CA, CREBBP, H3C2, BCL11B, FBXO11, MAPK1, BAZ1A, RUNX1T1, KMT2A, EZH2, PRKCB, DDX41, PAX7, TCF4, DNM2, ZIC1, ZBTB7A, RTEL1, SMARCA4, IDH2, H3-3B, RNF43, KMT2E, ASXL2, ESR1, MED12, SOCS1, CDC25C, IRF4, TSHR, RB1, IL2RB, SDHC, DHX15, SEPTIN6, NUP98, MYCN, NUTM2A, POLD1, MN1, ERG, UBTF, TPM3, ETV4, TFAP4, RAG1, ETV6, FANCC, RUNX1, SDHB, ZFP36L2, FUS, ARID1B, MLF1, KIAA1549, BRD3, BEND2, KBTBD4, BTG1, AURKB, RPL11, MAP2K4, ACIN1, SAMD9L, H3-3A, FGFR4, TFG, PIK3C2G, TBR1, SETD2, RELA, PIK3CD, CCNE1, RHOA, MDM4, ZRSR2, TCF12, SRSF2, IGH, STAG1, POLE, TBL1XR1, MAP3K8, LMO1, JAK2, ARID2, INPP4B, EPHB1, MRTFB, TP63, BLM, PTEN, ETV1, DROSHA, NOTCH1, INO80, MLLT10, RAC1, MAP3K14, MEAF6, APC, IKBKE, TOP1, NCOR1, QKI, CDKN2A, ZFTA, HGF, RICTOR, MAX, HLF, RSPO2, MLH1, CSF3R, ITPKB, CDKN1C, TACC1, GNAS, BARD1, PAX6, ATF7IP, ERBB4, SMO, CBFB, ESRRA, ROS1, PDGFB, STAT6, CDH1, NPM1, RAD51, RPL5, CDKN2B, EP300, IKZF3, GATA3, NUTM2B, MYOD1, LMO2, GLI2, U2AF2, RCSD1, PIK3R1, CXXC5, MGA, ETV5, RAD50, EBF1, BRAF, TINF2, JUN, NR3C1, NRG1, ABL2, MS4A1, NTRK2, FGF19, PMS2, TET2, NRAS, NOTCH2, USP2, MYD88, CD22, NUP214, STK11, PHIP, PLAG1, CRLF2, MEF2B, ASXL1, ZC3HAV1, BCORL1, SMC3, BCL9, PTPRD, SIX1, EPHA3, EPC1, EWSR1, BAP1, CHD4, CUX1, PRPS2, RIT1, PBRM1, KDM6A, GATA2, MITF, RAG2, MAP3K1, MLLT1, CALR, PBX1, MECOM, AR, BCL6, H3C3, EGFR, DAZAP1, SEPTIN2, SHANK2, FOXR2, TERT, CDC73, AXIN1, TMPRSS2, ATM, MEN1, SEPTIN9, CDK6, IKZF1, TSC1, TAF15, DUSP22, PTK2B, PRPF40B, IL3RA, SETBP1, USP7, MYH11, AMER1, ID3, GNB1, SPEN, U2AF1, NIPBL, EPOR, ETNK1, SMARCB1, OTX2, PHF23, FPGS, TNFRSF14, RAF1, PAX5, SOX2, ELL, USP6, GATA1, ARHGAP26, FMR1, RARA, GLI1, MRE11, MYC, ELF1, SOS1, MDM2, PDGFRB, CD19, CTCF, SH2B3, PDCD1, PIK3CB, HMGA2, FBXW7, PKN1, PTPN2, HOXD13, FLI1, DGCR8, LDB1, H1-2, MRTFA, NF1, FGR, B2M, CRKL, ACTB, CCND2, CD79B, NTRK3, CNOT3, MEF2D, TNFAIP3, FGF3, BCOR, SUFU, KIT, EED, ALK, SF3A1, KMT2B, IKZF2, PHF6, XPO1, P2RY8, TAL1, RELN, TFEB, KDM5A, THADA, NCOA2, NSD1, JAK3, KDM5C, GSK3B, CTNNB1, ARID1A, MAST2, ERBB3, TCF7, MYB, PPM1D, PDGFRA, AKT3, KLF4, RPTOR, TCF3, NUMBL, AFDN, STAT5B
Column: ccr-24-1063_supplementary_tables_1_suppts1.xlsx-S7C_-_Surrey_et_al_Panels-Unnamed_1

Genes (72): PAX3, RET, SFPQ, SSX1, NCOA2, ALK, KAT6A, EWSR1, NUTM1, MYBL1, AFF2, FOXO1, BRAF, ZFP36L1, MAML1, FGFR2, TCF3, MAP3K8, NCOR2, MYB, JAK2, RUNX1, PRKCB, FUS, QKI, NUP98, FLI1, ABL1, HOXB9, NTRK3, RARB, MAML2, PAX5, YAP1, MAP2K2, ZEB2, NTRK2, NTRK1, MN1, MACF1, PICALM, TFE3, FGFR3, ZFTA, PAX7, SSBP2, ABL2, BCOR, KMT2A, FOXO4, ROS1, PDGFRB, MEF2D, ERG, RAF1, XPO1, ZNF362, CBFB, NUP214, PDGFB, PML, EGFR, ZNF384, MET, RBM15, ETV6, FGFR1, PRKACA, NPM1, CBFA2T3, MLLT10, NUTM2B
Column: ccr-24-1063_supplementary_tables_1_suppts1.xlsx-S7D_-_Reported_Fusions_Coverage-Unnamed_1

Genes (183): ACVR1, ZNF384, CREBBP, GATA2, H3C2, NUP98, KMT2A, SMO, SMARCA4, GATA3, KDM6A, EZH2, TBR1, BCR, USP7, TLX3, TBL1XR1, CCND3, EBF1, RHOA, AMER1, CHD4, CTCF, IDH2, ZEB2, TAL2, NOTCH1, RAG1, MYB, FMR1, GLIS2, NF1, SIX1, LMO2, SETD2, SF3B1, ZFP36L2, DGCR8, BCL11B, MLLT1, MALRD1, SIX2, TAL1, FLT3, EED, PTCH1, CCND2, RB1, AADACL4, U2AF1, AKT1, BCORL1, PTCHD4, CDKN1B, MED12, COL1A1, ETV6, PIK3CA, SMC3, ERG, CRLF2, PTEN, FLG, KMT2D, JAK1, CD200, ELF1, UBA2, ATRX, HDAC7, STAG2, CSF3R, BTG1, SUFU, RPL5, PTPN2, IDH1, BAZ1A, KIT, PCBP1, PDGFRA, ASXL1, FGFR1, IKZF1, NUP214, ZNF217, NCOR1, PIK3R1, STAT5B, ASXL2, LEF1, NIPBL, PIK3CD, SH2B3, TOX, CARD11, MYCN, FBN2, ADD3, SI, CTNNB1, JAK2, WT1, CBL, GNB1, ACTB, SIRPA, INO80, PTPN11, SMARCB1, TLX1, RPL22, P2RY8, MEF2D, CNOT3, LAPTM4B, FBXW7, DNM2, CDKN2A, GATA1, WAC, PAX5, JAK3, CBFB, XBP1, CEBPA, DHX15, MGA, WDR64, PTPRD, DDX3X, ARID1A, EP300, ID3, TERT, IKZF3, SELP, ZIC1, BCOR, DROSHA, TET2, NSD2, SHANK2, TCF3, NKX2-1, ARID2, ALK, TP53, TFAP4, RAG2, RUNX1, BPIFB1, MYC, KBTBD4, RPL10, SMG8, ZMIZ1, MAX, FBXO28, LEMD3, IL7R, BRAF, FAT2, NPM1, HDAC2, NOTCH2, MLLT10, ATF7IP, KRAS, ZBTB7A, SUZ12, TSPYL2, NRAS, HOXA10, TCF7, KMT2C, FBXO11, USP9X, ABL1, ZMYM3, PHF6, H3-3A, ROS1
Column: ccr-24-1063_supplementary_tables_1_suppts1.xlsx-S8_-183_drivers_panel_comp-Unnamed_1

Genes (142): IDH1, BCOR, CHD4, TERT, ELF1, NKX2-1, ZEB2, MGA, RPL10, IKZF3, NOTCH1, KMT2D, NUP98, CRLF2, HOXA10, KDM6A, DNM2, CDKN1B, ERG, ATRX, MED12, RB1, DGCR8, U2AF1, XBP1, GATA2, ZFP36L2, STAG2, AKT1, PIK3R1, NF1, TLX1, INO80, MYC, FLT3, ZBTB7A, LEF1, ASXL2, KIT, IL7R, EZH2, GLIS2, SMARCA4, IDH2, NUP214, RAG1, MEF2D, TOX, SETD2, DHX15, EP300, CTNNB1, SHANK2, ZNF384, SMC3, PTEN, BCL11B, PTPN2, ADD3, WT1, USP9X, SUZ12, TCF3, CD200, DROSHA, JAK1, DDX3X, CDKN2A, ARID1A, HDAC7, ARID2, AMER1, KRAS, STAT5B, TSPYL2, EBF1, RUNX1, CBL, CCND2, CSF3R, RPL22, LEMD3, TAL2, PAX5, WAC, NSD2, BTG1, MYCN, USP7, TLX3, JAK3, ETV6, TAL1, CEBPA, CBFB, RPL5, GNB1, GATA1, ZMIZ1, FBXW7, TBL1XR1, UBA2, NIPBL, CCND3, SIX2, PTPN11, BAZ1A, MAX, IKZF1, ATF7IP, MLLT10, BCORL1, KMT2A, CNOT3, MLLT1, PHF6, ABL1, TP53, JAK2, NRAS, MYB, FBXO28, CREBBP, ZNF217, TCF7, NPM1, CTCF, PIK3CA, TET2, NCOR1, RAG2, EED, ALK, PIK3CD, GATA3, SH2B3, LMO2, PTPRD, ASXL1, SF3B1, ACTB, SIX1
Column: ccr-24-1063_supplementary_tables_1_suppts1.xlsx-S8_-183_drivers_panel_comp-Unnamed_2

Genes (77): SUFU, PTEN, RHOA, KRAS, SMARCA4, NF1, WT1, KMT2C, NOTCH2, RB1, DGCR8, SMARCB1, TFAP4, PTCH1, KIT, PIK3CA, SMO, ID3, FAT2, TP53, LAPTM4B, SF3B1, SELP, NRAS, H3-3A, PDGFRA, TCF3, WDR64, PCBP1, SMG8, FMR1, FGFR1, MYC, ZIC1, MYCN, SIRPA, KBTBD4, AADACL4, FLT3, SH2B3, ARID1A, FBXW7, BPIFB1, H3C2, CTNNB1, MALRD1, FBXO11, P2RY8, CCND3, PTPN11, KMT2D, RPL10, IDH1, DDX3X, ACVR1, BCR, MED12, COL1A1, BCOR, DROSHA, BRAF, ALK, CARD11, NOTCH1, FLG, BCORL1, TBR1, SIX1, ATRX, SI, ZMYM3, ROS1, PTCHD4, HDAC2, FBN2, SETD2, KDM6A
Column: ccr-24-1063_supplementary_tables_1_suppts1.xlsx-S8_-183_drivers_panel_comp-Unnamed_5

Genes (355): MDM2, AKT2, CDH1, RPL5, PIK3C2G, NF1, IDH2, ZFTA, RAG1, VHL, CHEK1, NTRK3, FUBP1, ZC3HAV1, SOS1, KMT2B, CCND2, HOXD13, ELF1, DAZAP1, NF2, SIX2, AKT3, NOTCH2, TP53, SETD2, ERBB3, IKZF2, WAC, HRAS, RET, GLIS2, ASXL2, U2AF1, PLAG1, ERBB4, FBXW7, HNRNPUL1, PIK3CA, PHF23, EGFR, AMER1, XBP1, CD19, PTPN2, PTCH1, CNOT3, CDKN1C, H3C3, KIT, TAL1, LMO1, BRPF1, NCOR1, BEND2, USP7, CD22, APC, TCF3, CDKN1B, MEF2D, SEPTIN6, NR3C1, DNM2, ITPKB, MYCN, ZFP36L2, KDM6A, STK11, MEN1, ACVR1, ETV6, BCORL1, BRAF, MYOD1, MAPK1, PTEN, ID3, NIPBL, RPL11, NOTCH1, NR3C2, CBFA2T3, UBA2, FGFR3, DNMT3A, BRCA2, QKI, CUX1, RB1, PDGFRA, TET2, CIC, DGCR8, DDX3X, SMO, ATM, NT5C2, ABL1, TACC1, TNFAIP3, H3C1, LYL1, MPL, PALB2, MGA, MYB, BAZ1A, ZNF384, CEBPA, MAP3K8, CDK6, AFDN, FLT3, FOXR2, ELL, DROSHA, AKT1, PMS2, KMT2D, TBR1, BTG1, NUTM2B, PRKAR1A, JAK2, SEPTIN5, PAX7, CBL, FGFR4, CTNNB1, ACTB, NONO, HNF1A, TPM3, FLI1, SUZ12, FOXO1, RAF1, NTRK1, EZHIP, BCL11B, H3C2, FPGS, GNA11, ZMYM4, IL3RA, KLF4, PIK3R2, FUS, GNA13, CHD7, ARID2, TFAP4, FMR1, RPL22, PIK3CD, DHX15, SHANK2, WT1, LMO2, CCND1, BAP1, LEF1, MAP2K4, STAT5B, RAD21, CHEK2, PIK3CG, TLX1, CD33, LDB1, KIAA1549, IKZF3, CD200, CDKN2C, MN1, PBX1, SMARCB1, SEPTIN9, PPM1D, TBL1XR1, KBTBD4, CSF3R, SHH, CCND3, MLLT1, ERBB2, HLF, OTX2, RAG2, GSE1, ATRX, DICER1, TLX3, ARID1A, BCOR, AFF4, CDKN2A, NSD2, ROS1, PAX3, PRPS2, MSH2, FGFR1, EZH2, BCL6, RHOA, MYBL1, MTOR, TSC2, PAX5, GLI1, RCSD1, MET, KDM5A, SUFU, SIX1, JAK3, SDHB, ZIC1, RAD50, PICALM, MAP3K14, DEK, TCF7, TAF15, BRCA1, SMAD4, NUP214, PTPN11, IGH, ASXL1, TERT, IDH1, H3-3B, GATA1, DUX4, RELA, SMARCA4, SEPTIN2, ATF7IP, RUNX1, NUTM2A, KMT2C, NSD1, GNB1, AFF1, ERG, PTPRD, INO80, CXXC5, BCR, MAP2K1, MLH1, EBF1, IL7R, PAX6, EED, GNAS, EPOR, CDC73, ARID1B, MS4A1, CDK4, ACIN1, ZBTB7A, NPM1, RUNX1T1, PHIP, PDGFRB, CBFB, MLLT3, CHD4, MED12, RAC1, SDHA, PDS5B, RPL10, POLD1, U2AF2, SMC1A, ABL2, GATA3, SAMD9, GATA2, PIK3R1, TSC1, CSF1R, ALK, PRPS1, SAMD9L, XPO1, ZMYM3, MAP3K4, TAL2, SMC3, STAG1, SMARCA2, BCL9, KDR, RIT1, NTRK2, PIK3CB, HDAC7, USP9X, IRF4, STAG2, USP2, SH2B3, NRAS, UBTF, FGFR2, MLLT10, PHF6, NUTM1, CREBBP, KRAS, MAX, YAP1, MDM4, JAK1, SF3B1, CRLF2, KMT2E, DMBT1, POLE, TCF4, H3-3A, HOXA10, KMT2A, GNAQ, STAT6, CTCF, TRAF7, EP300, DAXX, GLI2, MAP2K2, ZEB2, MUTYH, BCL2, NKX2-1, P2RY8, RBM15, MSH6, FBXO11, NUP98, MYH11, MYC, MITF, SETBP1, SSBP2, IKZF1, MLF1, EWSR1
Column: ccr-24-1063_supplementary_tables_1_suppts1.xlsx-S9_-_COLO829_regionQC-Unnamed_4

Genes (13): PAX6, KDM6A, STAG2, NOTCH2, NUTM2A, EZH2, DMBT1, BEND2, PHIP, DUX4, PMS2, MLLT1, MED12
Column: ccr-24-1063_supplementary_tables_1_suppts1.xlsx-S10_-_Poorly_covered_27_regions-Unnamed_4

Genes (12): PMS2, SDHA, CHEK2, PTEN, PIK3CA, FLT3, KMT2C, STAT5B, H3-3A, SUZ12, PIK3R2, NOTCH2
Column: ccr-24-1063_supplementary_tables_1_suppts1.xlsx-S11_-_MSK-IMPACT_31_regions-Unnamed_1

Genes (115): RRAS2, HDAC7, ALK, ERG, CBL, ATR, IKZF1, NOTCH2, CTDNEP1, TSC1, USP9X, NT5C2, BUB1B, PIK3CA, SMO, PBRM1, ARID1A, TCF12, FGFR2, NOTCH1, IDH1, CREBBP, MYCN, SMARCA4, TP53, FLT3, APC, SETD2, SMC3, JAK2, PTCH2, EGFR, NPM1, POLE, GNB1, KMT2D, RB1, PAX5, H3-3A, BAP1, DNM2, PHF6, GNA11, NR3C1, IL7R, ANK2, RAD21, KDM6A, EP300, SETBP1, PMS2, ATM, SUZ12, CDH11, FGFR1, SH2B3, BRAF, TOP1, BCORL1, NF1, GATA1, HRAS, CRLF2, ERCC1, FBXW7, BCOR, NCOR1, TGFBR2, PTCH1, NSD2, RPL22, STAT5B, CCND3, JAK3, TRRAP, ERCC8, KAT6B, KRAS, USP7, WT1, ZFP36L2, DNMT3A, KMT2C, SCN9A, JAK1, CTCF, RUNX1, ASXL2, ITK, MSH2, STAG2, PTPN11, SDHAF2, TET2, PTEN, PRDM16, SUFU, KIT, CNOT3, DICER1, DHX15, ATRX, KMT2B, RAD50, STK11, EZH2, UBA2, AKT1, ETV6, NRAS, MAP3K4, PIK3R1, ASXL1, CTNNB1, TBL1XR1
Column: ccr-24-1063_supplementary_tables_1_suppts1.xlsx-S13A_-WGS_WES_Panel_comparison-Unnamed_8

Genes (111): DHX15, RUNX1, CDKN2A, FBXW7, ZFTA, PHF6, MAP3K8, EZH2, MYCN, NUTM1, DICER1, SMARCA4, CTNNB1, SUFU, STAG2, CNOT3, ROS1, RPL22, RB1, PAX3, GNB1, KRAS, PTEN, FLT3, TAL1, TBL1XR1, EGFR, NF1, RAD21, NR3C1, EP300, FGFR2, IDH1, KIT, TET2, USP7, NT5C2, STAT5B, CTCF, PIK3CA, CCND3, SH2B3, ASXL1, KIAA1549, NOTCH2, FGFR1, MAP3K4, PAX5, BAP1, IKZF1, IL7R, GNA11, APC, CBL, STK11, HDAC7, PMS2, BCOR, GLIS2, POLE, ELF1, KMT2D, RAD50, NRAS, FLI1, HRAS, KDM6A, ATRX, ATM, NCOR1, SMO, WT1, PIK3R1, UBA2, ABL1, TSC1, PTCH1, KMT2A, IGH, MYH11, CRLF2, H3-3A, BCL9, DNM2, SMC3, NOTCH1, TERT, PTPN11, SUZ12, ARID1A, ALK, GATA1, NSD2, AKT1, NPM1, JAK3, DNMT3A, BRAF, CREBBP, SETD2, KMT2C, JAK2, SETBP1, CXXC5, ETV6, TP53, ZFP36L2, ASXL2, USP9X, BCORL1, JAK1
Column: ccr-24-1063_supplementary_tables_1_suppts1.xlsx-S13A_-WGS_WES_Panel_comparison-Unnamed_20

Genes (23): TAL1, CBFA2T3, CRLF2, FOXO1, KMT2A, IKZF1, BCOR, MEF2D, TP53, BRAF, IGH, CBFB, NRAS, P2RY8, PAX5, RUNX1, NOTCH1, EGFR, CIC, FGFR1, FLT3, ATRX, EWSR1
Column: ccr-24-1063_supplementary_tables_1_suppts1.xlsx-S13A_-WGS_WES_Panel_comparison-Unnamed_22

Genes (115): PBRM1, FBXW7, STK11, KRAS, H3-3A, STAG2, SUZ12, RRAS2, KDM6A, UBA2, ITK, BCOR, PTCH1, NRAS, RPL22, GATA1, USP9X, PTEN, ERCC8, KIT, PMS2, PAX5, TCF12, NOTCH2, CNOT3, ANK2, ATR, SETBP1, APC, CRLF2, ASXL1, IDH1, SMARCA4, FGFR2, EZH2, ZFP36L2, TRRAP, STAT5B, DHX15, EP300, PHF6, JAK2, ATRX, CDH11, DICER1, USP7, PTPN11, ERCC1, FLI1, TSC1, NCOR1, POLE, DNMT3A, ASXL2, ATM, NF1, IGH, CCND3, BAP1, WT1, RB1, SDHAF2, CBL, CDKN2A, PIK3CA, BUB1B, CTCF, DNM2, TP53, NR3C1, EGFR, JAK1, SH2B3, NSD2, RUNX1, CTNNB1, BRAF, SMC3, CREBBP, TBL1XR1, HRAS, GNB1, NPM1, ZFTA, AKT1, RAD50, FGFR1, PIK3R1, NT5C2, TERT, ARID1A, ETV6, BCORL1, KAT6B, RAD21, CXXC5, TGFBR2, SMO, KMT2C, KMT2A, IKZF1, SETD2, SUFU, MYCN, TET2, MAP3K4, KMT2D, IL7R, JAK3, ALK, GNA11, HDAC7, NOTCH1, CTDNEP1, FLT3
Column: ccr-24-1063_supplementary_tables_1_suppts1.xlsx-S13A_-WGS_WES_Panel_comparison-Unnamed_24

Genes (11): CIC, BCOR, RUNX1, ATRX, FLT3, KMT2A, IGH, EGFR, NRAS, FGFR1, NOTCH1
Column: ccr-24-1063_supplementary_tables_1_suppts1.xlsx-S13A_-WGS_WES_Panel_comparison-Unnamed_26

Genes (12): CEBPD, BCL11B, CEBPB, TLX3, EPOR, TERT, DUX4, NKX2-1, TAL1, CRLF2, LMO2, MECOM
Column: ccr-24-1063_supplementary_tables_1_suppts1.xlsx-S13A_-WGS_WES_Panel_comparison-Unnamed_34

Genes (5): SETD2, APC, NRAS, BRAF, WT1
Column: ccr-24-1063_supplementary_tables_1_suppts1.xlsx-S18_-rAML_cases_serial_markers-Unnamed_3

Genes (5): RELA, SHANK2, PICALM, MEN1, ZFTA
Column: ccr-24-1063_supplementary_figures_1_suppfs1.pdf-4-Unnamed_26

Genes (5): SUZ12, NF1, MAP2K4, ERBB2, TAF15
Column: ccr-24-1063_supplementary_figures_1_suppfs1.pdf-6-Unnamed_3

Genes (8): EPOR, LYL1, JAK3, ELL, ZBTB7A, CEBPA, MLLT1, MAP2K2
Column: ccr-24-1063_supplementary_figures_1_suppfs1.pdf-6-TCF3

Genes (7): GNA11, PIK3R2, SMARCA4, KMT2B, UBA2, DNM2, CD22
Column: ccr-24-1063_supplementary_figures_1_suppfs1.pdf-6-STK11_DAZAP1

Genes (5): EWSR1, BCR, DGCR8, SMARCB1, NF2
Column: ccr-24-1063_supplementary_figures_1_suppfs1.pdf-6-Unnamed_12

Genes (5): SMC1A, BCOR, ZMYM3, BEND2, AMER1
Column: ccr-24-1063_supplementary_figures_1_suppfs1.pdf-6-0_CRLF2_P2RY8

Paper: PMC11393547
